Paper: PMC6031162
Gene lists read by software from the paper's tables and supplementary files (Rummagene). Names were converted to human gene symbols, whatever the organism studied; row order is not kept.

Column: BMRI2018-6204128.nxml--Gene_symbol
Caption: single gene in a PPI network. The top 5% degree genes were listed in **Table 3**  The top 5% hub genes in the protein-protein interaction (PPI) networksHSPA8PPP2R1ACTNNB1HIST1H2ACRNPS1HIST1H2BKHIST1H2BJRAB5CCCND1PICALMNECAP1SNX9HIST2H2BECDKN1AADCY5ANXA1COL9A2COL1A1
Genes (18): CTNNB1 H2BC12 ADCY5 NECAP1 COL1A1 COL9A2 PICALM H2BC11 H2BC21 CCND1 HSPA8 SNX9 H2AC6 CDKN1A RNPS1 PPP2R1A RAB5C ANXA1
